Paper: PMC8052316
Source: Rummagene, which extracts columns of genes from supplementary tables. Genes are given as human symbols even where the study used another organism, and not in the table's order.

Column: 41467_2021_22607_MOESM1_ESM.docx-1-State
Caption: serotypes present temporal dynamics with an oscillatory behavior characterized by recurrent peak prevalence every 8-**1**  Supplementary Information
Genes (5): CFD, MCAT, MGAM, MTR, TFF2
